Paper: PMC5054497
Source: Rummagene, which extracts columns of genes from supplementary tables. Genes are given as human symbols even where the study used another organism, and not in the table's order.

Column: main.nxml--Ligand_abbreviation
Caption: coexpression networks generated from a set of microarray experiments spanning 33 different ligands (see **Table 1**)  Full list of the ligands and their abbreviations examined in the current study2MAAIGBAFBLCBOM40L70LCGSCPGDIMELCFMLGRHIGFIFBIFGI10IL4LPSLB4LPAM3ANEBNPYNGFPAFPGESDFSLCS1PTERTNFTGF
Genes (19): IL4, IRF6, CCL19, NPY, CXCL13, NGF, IGF1, IFNG, BANF1, MBTPS1, IFNB1, PCLAF, GNRH1, LPA, GRHL2, TECR, CCL21, TNF, NEB
